Paper: PMC12670445
Source: Rummagene, which extracts columns of genes from supplementary tables. Genes are given as human symbols even where the study used another organism, and not in the table's order.

Column: mmc7.csv--natmi_ligand_complex; mmc7.csv--natmi_ligand; mmc7.csv--connectome_ligand_complex; mmc7.csv--connectome_ligand; mmc7.csv--logfc_ligand_complex; and 5 more
Genes (218): HLA-A FGF2 COL15A1 SPON1 APP PGF ARF6 EFNA1 IL15RA HSP90AA1 P4HB FABP5 VEGFB COL1A1 TGFB1 SERPINE2 BMP6 FN1 CX3CL1 JAG2 NGF POSTN APLN AVP PKM COL14A1 SEMA3C IGSF1 PSEN1 GDF15 ANGPT1 COL5A2 LGALS3 LTBP3 LAMB1 JAG1 SEMA3B LAMA2 NID1 SPP1 MTMR4 COL6A3 SERPING1 VWF LAMC1 VEGFC MFAP2 ENTPD1 CD59 HSPA4 VEGFA BSG C3 VIM FARP2 COL5A3 FGF16 JAM2 COL18A1 COL16A1 FGF1 LAMB2 TF TNFSF12 EFNB2 SEMA7A IL16 COL1A2 ADAM17 COL3A1 COL4A1 TNFSF13 TLN1 ADM CTF1 NPPA TIMP3 GAS6 COL5A1 LPL ANXA1 YBX1 NUCB2 COPA COL8A1 MFGE8 ICAM1 BMP1 CALR MMP2 LAMA5 S100A1 RTN4 RGMB CP IGF1 S100A4 GRN RARRES2 COL4A5 BGN ARPC5 FAM3C RGMA EFEMP2 TIMP1 ARF1 GPI SERPINF1 PI16 BDNF SIRPA HSPA8 ADAM15 GSTM2 TNXB ITGB3BP ADO MFNG PDGFA SEMA6A LGALS3BP SERPINE1 CSF1 TGS1 SPARC GNB3 LRPAP1 LGALS1 LTBP1 TGM2 SLC6A8 ANGPTL2 TGFB3 PLTP PROS1 TGFB2 ADAM10 GSTP1 HRAS MMRN2 MDK LAMA4 IGFBP4 ADAM9 TIMP2 NAMPT CD14 LGALS8 SORBS1 VCL CXCL12 CD47 SEMA6B PSAP FGF13 SFRP1 PTDSS1 PDAP1 SEMA3F ANGPTL3 SPTAN1 QDPR FADD JAM3 NTN1 COL6A1 FNDC5 CD38 LRRC4B SEMA4D COL6A2 HSPG2 VCAM1 PF4 TFPI HSP90B1 ACTR2 TXLNA HBEGF B2M LUM SEMA6D MFAP5 THBS4 BMP4 IGF2 EFNB3 VCAN VTN ANXA2 MIF GNAI2 AGRN LAMB3 PIGF EFNB1 DCN SCUBE2 ITGAV PDGFB DLL4 C1QB F13A1 FBN1 LIN7C GNAS ETV5 APOE WIF1 CSPG4 COL4A2 NR0B2 FBLN1 THBS2 C1QA PLAT LMAN1

Column: mmc7.csv--natmi_receptor_complex; mmc7.csv--connectome_receptor_complex; mmc7.csv--logfc_receptor_complex; mmc7.csv--sca_receptor_complex; mmc7.csv--cellphonedb_receptor_complex
Genes (176): BMPR2 SMAP1 ART1 GPC4 CD248 KCND2 CD47 SDC1 FLT1 APLP2 CD36 CAV1 LRP6 ITGB6 P2RY6 LPP TSPAN12 CD151 NEO1 EPHB1 TSPAN17 IL2RG SCARA5 JMJD6 CD63 PLD2 EPHB3 TREM2 SCARB1 ERBB2 EPHA4 NT5E CCRL2 FLT4 NOTCH4 LAMP1 FZD6 S1PR1 NRP1 HFE EPHB4 LRP10 C1QBP FAS F2R LDLR SLC40A1 ROBO4 CSF2RA SDC2 RAMP3 DYSF NOTCH1 UNC5B TSPAN5 AGTR1 VLDLR SORL1 TNFRSF21 PDGFRA TNFRSF1A RAMP2 RPSA APP LRP5 BCAM LIFR PLXNB1 PDGFRB SDC3 SCN5A NCSTN ADORA1 ITGA9 PLSCR4 ITGAV CD44 AXL MCFD2 EDNRA ADCY7 KIDINS220 FZD2 INSR CD74 TFRC ACVR1B ADCYAP1R1 CD9 TEK RTN4RL1 CELSR1 AQP1 CD93 IL17RC ITGA6 S1PR3 GPC1 ITGA5 NOTCH2 STAB1 F3 CALCRL PECAM1 MTTP MFAP3L ITGB5 RTN4R NPR1 LRP1 RGMB ITGA3 PTPRA TNFRSF12A TSPAN14 MAGED1 PLXDC2 RYR2 SORT1 TRAF2 CD82 ACVRL1 RHBDF2 IGF1R FGFR1 ITGB1 PTPRS STX4 S1PR2 NPR2 PLXNA2 PLXDC1 VASN KDR APLNR TIE1 SIRPA EDNRB NRP2 RXRA ABCA1 NOTCH3 TGFBR3 TLR4 TSPAN15 FGFRL1 ACKR3 PTPRF AMFR CD81 C3AR1 THY1 SCARF1 CLEC14A PLXNA1 DDR2 THBD DDR1 ITGA1 ENG TGFBR1 PLXNB2 RAMP1 RYK BMPR1A TGFBR2 NUCLEOLIN ERAP1 IGF2R SMAD3 CSPG4 EPHA2 SLC16A1 SDC4 DAG1 MCAM

Column: mmc7.csv--natmi_receptor; mmc7.csv--sca_receptor; mmc7.csv--cellphonedb_receptor
Genes (179): THBD TSPAN15 SMAD3 LRP1 IGF1R PTPRA ITGB6 RHBDF2 ITGB1 S1PR1 TSPAN5 RPSA AQP1 NRP1 FLT4 TNFRSF12A LAMP1 S1PR2 TIE1 PLD2 SORT1 NOTCH3 EDNRA ADORA1 NEO1 RTN4RL1 PTPRF CCRL2 AMFR ACKR3 PLXNB1 CALCRL LPP ROBO4 SCARA5 F2R S1PR3 RYK PLXDC1 SLC40A1 ABCA1 IL2RG PLXNB2 MTTP CD81 SCN5A PLXNA1 TFRC NPR1 NT5E SMAP1 SCARB1 ERAP1 ITGA7 NOTCH4 RGMB PDGFRB AXL CD82 FZD6 LDLR LIFR DAG1 PTPRS FAS FZD2 F3 CD47 AGTR1 SDC2 FGFR1 TEK INSR STX4 DDR2 MFAP3L GPC4 CELSR1 TNFRSF1A ERBB2 ITGAV SORL1 VASN BCAM ADCYAP1R1 P2RY6 LRP6 ITGA5 THY1 C3AR1 TREM2 MCAM ITGB5 SIRPA TRAF2 NUCLEOLIN BMPR2 HFE TSPAN14 NPR2 MAGED1 CD93 TNFRSF21 ACVR1 CD248 RAMP1 UNC5B KDR ADCY7 TSPAN12 PLSCR4 SLC16A1 NOTCH2 RTN4R FGFRL1 EPHA2 CLEC14A NRP2 EPHB4 CAV1 PECAM1 PDGFRA APLNR KCND2 ENG TGFBR2 MCFD2 PLXNA2 IGF2R CD9 CD74 BMPR1A RYR2 LRP5 CD63 ART1 PLXDC2 KIDINS220 FLT1 DYSF DDR1 SDC1 EPHA4 EDNRB RXRA TGFBR3 JMJD6 APP SCARF1 SDC4 TGFBR1 RAMP2 VLDLR LRP10 ITGA9 STAB1 CSF2RA CD44 EPHB1 CD36 EPHB3 CD151 ITGA3 ACVRL1 C1QBP CSPG4 APLP2 TLR4 NCSTN NOTCH1 TSPAN17 RAMP3 ACVR2A SDC3 ITGA6 ITGA1 IL17RC ACVR1B GPC1

Column: mmc7.csv--connectome_receptor
Genes (181): RHBDF2 RGMB AMFR EPHB4 PLXNB2 MCAM LDLR CD248 NRP1 HFE EPHA4 RTN4RL1 RXRA RYK IGF2R NOTCH1 RTN4R CD81 NPR1 PECAM1 SLC40A1 EDNRA NOTCH4 TSPAN12 DDR2 TSPAN14 STX4 BMPR2 CCRL2 CD63 LPP APLNR F2R LRP5 APP DDR1 NOTCH3 PLD2 ERBB2 LRP10 IL6ST EPHB3 FGFRL1 ADCYAP1R1 P2RY6 ABCA1 RAMP3 LRP1 CD74 SCN5A TEK ITGAV CSF2RA NT5E KCND2 THY1 STAB1 TSPAN15 SIRPA SDC2 CD93 TIE1 SCARA5 THBD ITGA6 NRP2 ITGA1 EPHB1 FLT4 DYSF ERAP1 APLP2 FGFR1 PLSCR4 GPC1 PLXNA2 SCARF1 BCAM NUCLEOLIN FZD6 SORT1 TSPAN5 LIFR PLXNA1 SDC3 SORL1 ITGA7 C3AR1 SDC4 ACKR3 ROBO4 TLR4 TNFRSF21 ACVR1B IGF1R AQP1 PDGFRB KIDINS220 ACVR1 SCARB1 IL17RC ADORA1 PLXDC1 ITGA3 MFAP3L TGFBR1 CD47 NEO1 SDC1 VASN LRP6 JMJD6 CD9 TNFRSF12A MTTP ITGA9 ITGB6 S1PR2 TGFBR2 PLXDC2 CELSR1 INSR EDNRB BMPR1A ITGB5 ART1 CD151 PTPRA EPHA2 GPC4 F3 TSPAN17 RPSA AXL CD82 TYROBP ADCY7 SLC16A1 SMAP1 TGFBR3 ITGB1 NOTCH2 ACVRL1 CAV1 CALCRL CSPG4 MAGED1 TRAF2 ENG DAG1 RAMP2 RYR2 FZD2 SMAD3 PTPRS TREM2 NPR2 ITGA5 S1PR3 AGTR1 CD36 KDR NCSTN TFRC PDGFRA FLT1 FAS CD44 VLDLR UNC5B PLXND1 MCFD2 S1PR1 LAMP1 RAMP1 PLXNB1 C1QBP CLEC14A TNFRSF1A PTPRF IL2RG

Column: mmc7.csv--logfc_receptor
Genes (179): RTN4RL1 FAS NOTCH4 ACKR3 SIRPA IL17RC EPHA4 SORT1 KDR NPR1 NOTCH2 SLC16A1 NUCLEOLIN VLDLR FLT4 NPR2 APP PDGFRA CD82 FZD2 PLXDC1 EPHB1 EPHB4 TLR4 GPC1 NT5E VASN CD63 ACVR1 PLSCR4 RTN4R CD248 TNFRSF21 APLP2 THY1 S1PR3 ADORA1 SCARB1 STX4 ROBO4 ITGA6 STAB1 RHBDF2 CD47 SCARA5 UNC5B PTPRS DYSF ITGB6 LRP5 BCAM RAMP3 EDNRB DAG1 NEO1 CSPG4 CD93 PECAM1 ERBB2 MCAM FGFR1 TSPAN14 CSF2RA FLT1 TSPAN15 KCND2 CLEC14A TIE1 NOTCH3 CAV1 TFRC TRAF2 SMAP1 IGF1R NCSTN MFAP3L ABCA1 FZD6 PLXNB2 CD36 TYROBP AMFR AXL ERAP1 SCARF1 PLD2 LRP1 BMPR1A ITGA1 C3AR1 LRP10 FGFRL1 SMAD3 GPC4 DDR1 TSPAN12 AGTR1 NRP1 CD44 LIFR TNFRSF12A SCN5A F2R MAGED1 ITGA3 ITGAV PTPRA HFE DDR2 S1PR1 EDNRA ITGB5 NOTCH1 APLNR INSR CALCRL RAMP2 EPHA2 MCFD2 SDC4 CELSR1 ENG AQP1 RYK MTTP ITGA5 ADCYAP1R1 NRP2 SLC40A1 SORL1 PLXNB1 CD74 P2RY6 IL2RG RPSA TNFRSF1A KIDINS220 F3 CCRL2 RAMP1 SDC2 IGF2R PLXND1 TREM2 RXRA ITGB1 SDC1 TGFBR2 PLXNA2 S1PR2 LPP CD9 CD151 SDC3 ADCY7 TSPAN17 RGMB PDGFRB TEK ACVRL1 C1QBP ACVR1B LAMP1 LRP6 LDLR JMJD6 CD81 TGFBR1 PLXDC2 BMPR2 TSPAN5 ITGA9 EPHB3 RYR2 PTPRF PLXNA1 ART1 TGFBR3 THBD

Column: mmc8.csv--natmi_ligand_complex; mmc8.csv--natmi_ligand; mmc8.csv--connectome_ligand_complex; mmc8.csv--connectome_ligand; mmc8.csv--logfc_ligand_complex; and 5 more
Genes (271): ADM SEMA3C NUCB2 LEFTY1 VCL FN1 GNAI2 MMRN2 ARPC5 PDGFD ST6GAL1 IGF2 ACTR2 B2M EFNB1 VEGFC AVP FBN1 VTN SELPLG ITGB3BP SERPINA1 CD47 TNXB MFAP2 LGALS1 TFPI MTMR4 HLA-A TGFB2 SFRP1 S100A1 GAS6 SIRPA S100A4 DLL4 CD59 ANGPT1 HSPG2 ITGB2 COL4A4 NAMPT NPPA C1QA JAM2 TIMP1 GNAS BMP4 IGSF10 PTN TNFSF10 PI16 BGN GDF15 GPI EFNB2 SPON2 IGFBP4 FADD PSEN1 LRIG1 P4HB S100A8 NLGN2 SERPINE1 LAMB1 NRXN2 BDNF BMP1 GRN FAT4 SORBS1 COL3A1 JAG1 EFNB3 VWF CP RGMA COL6A6 SEMA4A C1QB ANXA1 COL5A2 VEGFB COL6A3 PF4 EDN1 LGALS3 LAMB2 CTF1 CLEC11A CD14 LAMC2 SEMA6D COL5A1 ADAM15 IGF1 LUM COPA PTPN6 LTBP3 COL15A1 INHA SERPING1 SEMA6B ADAM10 DCN HRAS LRIG2 ADAM17 NCAM1 PLAT QDPR COL5A3 PSAP PKM RTN4 TF HSPA8 LGI4 JAM3 F13A1 FGF1 JAG2 DKK3 PDAP1 TGFB1 THBS3 WNT9A ANGPTL2 SEMA3B ADAM9 WFIKKN2 IL16 PDGFA SEMA6A SEMA3F WNT5B COL8A1 FARP2 LMAN1 LRRC4B S100A9 PRND CXCL14 MRC1 ADO FGF13 COL16A1 LGALS8 TIMP3 POSTN CD38 ETV5 COMP TGM2 PTDSS1 LPL FGF16 TLN1 CCL13 TNFSF13 GSTP1 SDC2 ARF1 NR0B2 SERPINE2 PDGFB NTN1 FBLN1 CALR MMP2 SERPINF1 RGMB ANXA2 VEGFA NID1 TIMP2 SLIT2 MFGE8 IGSF1 COL4A1 SLC6A8 COL1A2 COL1A1 CXCL12 EFNA1 HBEGF EFEMP2 CX3CL1 C3 LRPAP1 LIN7C TNFSF12 MDK WNT5A GSTM2 TGFB3 FABP5 PROS1 ARF6 TGS1 VCAN ITGAV CCL2 AGRN THBS1 BSG LAMB3 APOE ENTPD1 ICAM1 VCAM1 RARRES2 CCL5 SEMA4C FGFR3 YBX1 LTBP1 APLN SPTAN1 SPARC HSP90B1 EGF CSPG4 FGF9 SCUBE2 COL18A1 FGF2 SEMA4B WIF1 MFAP5 MIF LGALS3BP SEMA7A HSPA4 PIGF COL4A2 LAMC1 APP SEMA4D FAM3C SEMA3G VIM COL6A1 MFNG COL6A2 CSF1 ANGPTL4 FSTL1 LAMA4 HSP90AA1 BMP6 COL14A1 PLTP THBS2 SPON1 FNDC5 PGF PENK TXLNA ANGPTL3 COL4A5 THBS4 GNB3 MYOC NGF AHSG LAMA5 LAMA2 IL15RA

Column: mmc8.csv--natmi_receptor_complex; mmc8.csv--connectome_receptor_complex; mmc8.csv--logfc_receptor_complex; mmc8.csv--sca_receptor_complex; mmc8.csv--cellphonedb_receptor_complex
Genes (235): SLAMF9 THY1 CDH5 TRADD FGFR1 ITGA9 SMAP1 GPC1 CD9 ERAP1 TSPAN14 DCHS1 LRP5 CD93 FLT4 CD44 RGMB ACVR1B LIFR ITGA5 TFRC ADORA1 LY96 APLNR ADCYAP1R1 SLC40A1 PTPRK FZD2 LRP1 ACVR2A DDR2 NT5E PDGFRA ADORA2A TGFBR1 TNFRSF21 ACKR3 EPHA7 DAG1 ACVR1 VLDLR NEO1 EDNRB EPHB1 F2R PLSCR4 IL17RC FGFRL1 PTPRS CELSR1 TRAF2 TNFRSF12A RIPK1 SLC16A1 S1PR1 ITGA1 CSF2RA RAMP1 AXL ERBB3 SCARB1 VASN CSPG4 ERBB4 PTPRA CD248 FZD6 KREMEN1 TGFBR2 ROR1 FZD4 CLEC12A ESAM CX3CR1 FAS PLXND1 CD151 S1PR2 CD74 LYVE1 NPR3 ITGB2 EPHB4 TIE1 UNC5B TLR4 STAB1 LPP PLXNA2 RHBDF2 CD47 LILRB3 FCGR2A CD82 PTPRB SCARA5 NLGN2 CALCRL RPSA SDC3 NPR1 MCAM OGFR PLXNA1 TREM2 CXCR4 BMPR1A IGDCC4 SORT1 APP APLP2 IGF1R MFAP3L CD36 BCAM TSPAN12 NRXN2 MCFD2 DRD2 INSR BMPR2 GFRA1 TEK TSPAN5 FLT1 NUCLEOLIN TSPAN15 C3AR1 SIRPA RYK TBXA2R SDC1 CD72 PLXNB2 ACVRL1 ITGA6 ITGA3 ANTXR1 CLEC14A LAMP1 ERBB2 PLXNA4 IGF2R CAV1 TSPAN17 NPR2 ITGB5 DYSF CCRL2 LRP10 ABCA1 AMFR TNFRSF1A PTPRJ NRP1 EPHA4 CDH11 ROBO4 NOTCH1 RAMP3 KIDINS220 P2RY6 NOTCH4 CACNA1C AGTR1 FGFR3 EDNRA DCBLD2 PLD2 NRP2 ART1 CD81 KDR GPC4 S1PR3 ITGAV SLC16A7 IL2RG MTTP LDLR PECAM1 LRP6 CCR5 PDGFRB CD163 CMKLR1 SDC4 PLD1 PLXNB1 SDC2 SCN5A RTN4R NOTCH3 KCND2 STX4 RTN4RL1 ITGB6 MAGED1 NCSTN PTPRC RAMP2 PTPRF EPHB3 ADCY7 SCARF1 PLXDC2 ITGB1 ACKR5 ENG EGFR RXRA SMAD3 AQP1 C1QBP F3 PTH1R FZD1 FZD8 ADAM22 EPHA2 JMJD6 CD63 RYR2 THBD FZD7 HFE TLR2 PLXDC1 TNFRSF1B CD68 DDR1 SORL1 NOTCH2 TGFBR3 DIP2A

Column: mmc8.csv--natmi_receptor; mmc8.csv--sca_receptor; mmc8.csv--cellphonedb_receptor
Genes (237): SLC16A7 ABCA1 PTPRA TGFBR3 APP TNFRSF12A CD36 AQP1 AGTR1 ITGB2 CLEC12A GPC4 PLSCR4 NEO1 CMKLR1 SLC16A1 GFRA1 TLR4 F3 AMFR SORT1 IL17RC SDC1 DAG1 PTH1R CDH5 C1QBP ESAM CSPG4 RYK ERAP1 PECAM1 LIFR ERBB4 ITGA9 NPR3 RAMP2 RAMP3 ADORA1 PTPRC DDR2 TFRC TBXA2R FGFR3 MAGED1 ROR1 F2R VLDLR PLD1 FAS KCND2 LYVE1 TEK GPC1 ITGAV RIPK1 ART1 ACVR1 ACKR5 FGFR1 JMJD6 RTN4R SDC3 NUCLEOLIN TNFRSF1B PLXDC1 TREM2 CD9 CD47 TSPAN17 DCBLD2 NOTCH1 CDH11 SLC40A1 ANTXR1 TRADD DDR1 LY96 RPSA NRXN2 NT5E MFAP3L ITGB1 PLXNA4 SORL1 CD72 VASN SLAMF9 NOTCH2 S1PR2 FLT1 SMAD3 CSF2RA NCSTN EPHB4 MCFD2 TIE1 FZD4 TSPAN15 ACVR2A FZD2 CD151 FZD6 EDNRB PLXNA1 EDNRA RHBDF2 IL2RG FZD1 LRP10 FLT4 PTPRJ CD68 S1PR3 PLXDC2 PLXND1 CD163 CD44 ITGA1 SDC4 NRP2 OGFR PLXNB1 ADCYAP1R1 PTPRB PLXNB2 PDGFRB TRAF2 APLNR LILRB3 DRD2 TNFRSF1A LRP5 ADAM22 ERBB3 LPP CCRL2 TSPAN12 C3AR1 LRP6 TGFBR2 P2RY6 ITGA7 APLP2 CD82 TLR2 ITGB5 SMAP1 CELSR1 CD248 DIP2A CALCRL LAMP1 STAB1 PTPRF TSPAN5 EGFR PDGFRA CD74 BMPR1A KREMEN1 CD93 ERBB2 THY1 LRP1 NOTCH4 RXRA ITGA5 CCR5 SIRPA SCARB1 ADCY7 ITGA3 EPHA4 CD63 TNFRSF21 RGMB HFE FZD8 NLGN2 EPHA2 ACVRL1 KDR CLEC14A INSR FGFRL1 CXCR4 ITGB6 TSPAN14 STX4 SCARA5 EPHB1 NRP1 LDLR NPR2 DYSF ROBO4 BMPR2 PTPRK CD81 S1PR1 RTN4RL1 MTTP MCAM KIDINS220 ITGA8 TGFBR1 ADORA2A PTPRS RYR2 RAMP1 ACKR3 IGF1R IGF2R CAV1 CX3CR1 FZD7 CACNA1C ACVR1B EPHA7 SCN5A AXL DCHS1 IGDCC4 NOTCH3 UNC5B ITGA6 ENG PLXNA2 THBD NPR1 BCAM PLD2 EPHB3 SDC2 FCGR2A SCARF1

Column: mmc8.csv--connectome_receptor
Genes (237): FAS CSF2RA CD163 RGMB BMPR1A PLSCR4 CCRL2 EPHA7 C3AR1 NOTCH3 C1QBP ACVR1 RHBDF2 ITGB6 CD82 PLXND1 TBXA2R INSR JMJD6 FGFRL1 LYVE1 LPP LRP6 RTN4RL1 NOTCH2 NUCLEOLIN TRADD GFRA1 ANTXR1 NPR2 ACVRL1 TSPAN14 SMAD3 TNFRSF12A DYSF KDR IGF1R TFRC APLP2 PTPRK LRP5 TLR4 LRP10 EPHA2 PTPRJ FLT1 ART1 PLXNB2 THY1 CLEC12A PLXDC2 RAMP1 CX3CR1 CD151 RPSA EPHA4 PLD2 TSPAN15 CD68 TIE1 ERBB4 OGFR P2RY6 RXRA ADORA1 RYR2 SLC40A1 LRP1 EPHB4 IGF2R AGTR1 TNFRSF1A VASN TGFBR3 DRD2 ACKR5 TLR2 ITGA9 BCAM NCSTN AMFR NOTCH4 SLC16A7 GPC1 EPHB3 ADAM22 FLT4 PTPRF TSPAN12 SCARA5 ERAP1 DCHS1 TREM2 THBD CAV1 NLGN2 MFAP3L DDR2 ESAM SCARF1 PTH1R UNC5B NPR3 HFE S1PR1 EGFR PDGFRB CD63 MCAM ROR1 MCFD2 LAMP1 CD74 LIFR DDR1 STAB1 ADORA2A SDC4 ADCYAP1R1 NRXN2 EPHB1 PTPRB NRP1 LILRB3 CXCR4 SDC2 ERBB3 ERBB2 CD93 SORL1 AXL SMAP1 EDNRB NOTCH1 SDC3 PLXNA1 PLXDC1 CALCRL AQP1 KCND2 FCGR2A SDC1 FZD7 STX4 TGFBR1 FGFR3 DIP2A ITGB5 PDGFRA IL2RG PTPRC FZD4 CD44 F2R TRAF2 PTPRS SLC16A1 FZD1 ACVR1B PLD1 BMPR2 MTTP PLXNA4 RAMP2 MAGED1 NEO1 ITGAV TYROBP ITGA5 CACNA1C DAG1 NT5E FZD8 ITGA8 APP PTPRA ITGB1 TNFRSF21 F3 S1PR2 PLXNA2 NRP2 GPC4 ITGA6 SLAMF9 ABCA1 CD248 CDH5 LDLR SORT1 RIPK1 TEK CLEC14A ACKR3 SCARB1 DCBLD2 FZD2 LY96 CMKLR1 ENG CD47 APLNR TGFBR2 CSPG4 PLXNB1 NPR1 CD9 IL17RC KREMEN1 CCR5 KIDINS220 FZD6 ITGA1 RAMP3 IGDCC4 VLDLR SIRPA S1PR3 ADCY7 ROBO4 RYK TNFRSF1B SCN5A RTN4R CELSR1 TSPAN5 PECAM1 CD81 CD72 FGFR1 EDNRA CD36 ITGB2 ACVR2A CDH11 ITGA3 TSPAN17

Column: mmc8.csv--logfc_receptor
Genes (237): CSPG4 GFRA1 S1PR2 PLXNB1 PTPRS ERAP1 FGFR1 FLT4 FZD8 PLXDC2 C1QBP FZD7 CCR5 ITGB2 EPHB3 SMAP1 ITGA9 EPHA7 RYK CD151 P2RY6 PLD1 THY1 ITGB6 NUCLEOLIN CALCRL PLXNA1 CD47 MCFD2 CMKLR1 PTPRK APLNR PLD2 NRXN2 PLXND1 BMPR2 KCND2 VASN ITGA6 NOTCH4 CELSR1 IGF1R CAV1 STAB1 RGMB FLT1 AXL LY96 ADCY7 FZD1 CD81 CCRL2 ADORA2A MTTP FCGR2A SDC1 ACVR1B TREM2 NRP2 KIDINS220 CD163 TIE1 TNFRSF21 CD74 DDR2 KREMEN1 OGFR TFRC FZD6 SCARA5 SDC2 BMPR1A DIP2A PTPRA SIRPA RHBDF2 TRAF2 ACKR5 TLR2 SMAD3 LAMP1 FZD4 RAMP3 PLXDC1 MFAP3L SLC40A1 INSR FZD2 TNFRSF1B NRP1 CD44 MCAM DRD2 RTN4RL1 RAMP2 SLC16A7 NT5E AQP1 TBXA2R RPSA NPR2 AMFR AGTR1 CX3CR1 ACVRL1 CD63 F2R ERBB3 APLP2 PLXNA2 PLXNA4 S1PR3 ITGA1 ACVR2A NOTCH3 THBD EPHA4 RIPK1 NOTCH1 DAG1 ENG PECAM1 SCARB1 ITGA5 NCSTN SORL1 JMJD6 GPC1 VLDLR GPC4 RTN4R ERBB2 LRP6 PTPRB ITGB1 NPR3 ADORA1 FGFR3 NLGN2 TSPAN15 ROBO4 EPHB4 LIFR IGF2R CD248 ADAM22 TSPAN17 CSF2RA PDGFRB DCHS1 SCN5A MAGED1 ITGAV SDC3 CD68 LRP5 ACKR3 NPR1 TYROBP TLR4 C3AR1 PTH1R ART1 RAMP1 TGFBR3 FAS F3 TNFRSF12A TEK PTPRC IGDCC4 TSPAN5 ADCYAP1R1 CD36 FGFRL1 DYSF UNC5B NEO1 PDGFRA EPHA2 NOTCH2 EDNRB CLEC12A CDH5 LYVE1 SORT1 LILRB3 SLAMF9 CDH11 BCAM ESAM TRADD ERBB4 STX4 EDNRA TSPAN12 CLEC14A RYR2 KDR ANTXR1 RXRA HFE CD82 APP PTPRF S1PR1 SDC4 TSPAN14 ROR1 EGFR TGFBR2 CACNA1C DDR1 PLSCR4 IL6ST ITGB5 LDLR EPHB1 CD72 LRP10 TNFRSF1A TGFBR1 LPP ABCA1 SLC16A1 LRP1 IL17RC CD9 ITGA3 PTPRJ ACVR1 PLXNB2 CXCR4 DCBLD2 CD93 IL2RG SCARF1
